Paper: PMC4398980 (part 2 of 2)
Gene lists read by software from the paper's tables and supplementary files (Rummagene). Names were converted to human gene symbols, whatever the organism studied; row order is not kept.

Column: NIHMS62608-supplement-Supplementary_Table_1.xlsx-outfile_out_mergeddirect5Kandpr-other_genes_2
Caption: start site (TSS). All regions falling within a gene-coding region were also automatically annotated (**Supplementary Table 1**)
Genes (880): ABCA5, ABCB1, ABCB4, ABCC5, ABCG1, ABHD12, ABHD12B, ABHD16A, ABL2, ABTB3, ACACA, ACBD5, ACOT7, ACOX3, ACP2, ACSL4, ACSL5, ACSS1, ACVR1C, ADAM12, ADAM22, ADAMTS9, ADAMTSL4, ADAR, ADD2, ADORA1, AFAP1, AFDN, AFF3, AGAP1, AIPL1, AKAP1, AKAP13, AKAP9, ALDH1L2, ALPK1, AMBRA1, AMPD1, AMPH, ANGPT1, ANGPTL1, ANKRD11, ANKRD12, ANKRD26, ANKRD46, ANKRD6, ANKS1B, ANO10, ANXA13, AOPEP, AP4B1, AP4E1, APOBEC3F, APOL2, APOL3, ARB2A, ARFGAP1, ARHGAP12, ARHGAP25, ARHGAP26, ARHGAP32, ARHGAP45, ARHGAP5, ARID1A, ARID1B, ARID4A, ARID4B, ARK2N, ARL13B, ARMC10, ARNT, ARPIN-AP3S2, ARRB1, ASAP1, ASCC3, ASNS, ASTN1, ATF7, ATG101, ATP6V1C2, ATP6V1H, ATRIP, ATXN1, ATXN7, ATXN7L1, AUTS2, AZIN1, BAALC, BAGE5, BANP, BAZ1A, BBS9, BCAP29, BCAS3, BCAS4, BCL2L1, BCL2L13, BCL2L15, BDH1, BEND7, BLVRA, BMAL1, BTBD9, BTNL8, BTRC, C10orf71, C16orf46, C19orf12, C2, C21orf91, CA12, CABLES1, CACNA1E, CACNA1F, CACNA1I, CACNB2, CACNB4, CADPS, CALCOCO2, CALCR, CAMK1D, CAMTA1, CAPG, CARMIL1, CARS1, CASP7, CBFA2T3, CBLC, CCDC148, CCDC178, CCDC68, CCM2, CCNY, CCSER1, CCT6B, CD101, CD40, CD47, CD58, CD86, CD8B, CDADC1, CDC27, CDC42SE1, CDC42SE2, CDC50A, CDH13, CDH17, CDK6, CDYL, CELF3, CEP112, CEP83, CERS2, CFAP299, CFAP44, CFLAR, CHEK2, CHST11, CHURC1-FNTB, CINP, CKAP5, CKS1B, CLDN12, CLIC5, CLTCL1, CMIP, CMPK2, CMSS1, CNNM2, COG8, COL25A1, CPT1A, CRB1, CRBN, CREBBP, CREM, CSDE1, CSF1, CSRNP2, CSRP1, CTBP2, CTCFL, CTNNA3, CTPS2, CUL2, CUX1, CYB561, CYP19A1, CYP24A1, CYP3A4, CYP3A7-CYP3A51P, DAP3, DCDC2, DCSTAMP, DCTN4, DDHD1, DDX42, DENND1B, DENND2C, DEPDC1B, DERL1, DGKG, DGLUCY, DHRS2, DHRS9, DHX36, DHX40, DHX9, DIO1, DIP2A, DLG1, DLG2, DLGAP1, DMD, DMXL2, DNAH14, DNAJC7, DNM3, DRC9, DSCAM, DTNA, DTNB, DTWD1, DUSP10, DYNC1I1, EFCAB13, EFCAB3, EFEMP1, EHBP1, EHF, EIF2AK2, EIF4E3, EIF4ENIF1, ELAPOR2, ELK4, ELMO1, ELOVL5, ELOVL6, ELOVL7, EML2, ENG, ENOX1, ENSA, EPB41L5, EPPIN, EPRS1, EQTN, ERAP1, ERAP2, ERBB4, ERG, ERLIN1, ESR1, ESR2, ESRRG, ETFA, ETV7, EXOC6, EYA2, EYA4, FAM111A, FAM133B, FAM186B, FAM193A, FAM227B, FASTKD2, FBXL13, FBXL5, FBXO11, FBXO31, FBXO7, FBXW7, FGF12, FILIP1L, FKBP11, FLNB, FMNL3, FMO5, FN1, FNDC3A, FNDC3B, FNIP1, FOXN3, FOXP1, FRG1, FRMD3, FRS2, FSTL5, FTCD, FYTTD1, GABPB1, GAP43, GAS2, GATA3, GATAD1, GCH1, GDI2, GDPD1, GEMIN5, GGPS1, GHR, GIT2, GJA5, GK, GLG1, GNAI1, GNAS, GNB5, GOLGB1, GOSR2, GPBP1, GPC3, GPHN, GPM6A, GRAMD1C, GRB2, GREB1, GRIA1, GRK6, GRM7, GSDMD, GSG1L, GSTM2, GSTO1, GUK1, GULP1, GXYLT1, HARS1, HBP1, HCK, HDAC11, HDAC5, HERC6, HHAT, HIPK1, HIVEP3, HLCS, HM13, HMGCS1, HNF4A, HNRNPD, HPCAL1, HPSE2, HS6ST2, HSP90AA1, HTR2A, HYDIN, ICAM2, IFRD1, IFT81, IGFBP7, IGSF11, IGSF3, IGSF6, IL15RA, IL18BP, IL7, ILK, ILRUN, IMMP2L, INPP1, INPP4A, INSL3, INTS2, INVS, IPCEF1, IQSEC3, IRAG1, ITGA2, ITGA3, ITGA6, ITGB4, ITPK1, ITPR1, ITPRIPL2, JARID2, JPH3, KANK1, KARS1, KCNAB1, KCND3, KCNH6, KCNH7, KCNIP1, KCNJ15, KCNK10, KCNK2, KCNMA1, KCNQ3, KDM2A, KDM2B, KIAA0040, KIAA0232, KIAA1217, KIF13A, KIF9, KLF7, KMT2E, KRT8, KRTCAP3, KTN1, LAMA4, LAMC2, LARGE1, LARP7, LATS1, LEMD3, LGMN, LGR6, LHPP, LIF, LIMCH1, LIPT1, LMF1, LMLN, LMNA, LPAR1, LPIN1, LRCH1, LRP12, LRRC27, LRSAM1, LUC7L, LUC7L2, LUZP2, LYN, LYSMD2, MACROD2, MAGI3, MAP2K5, MAP3K13, MAP3K3, MAP4, MAP4K4, MAPKAP1, MAPRE2, MARK2, MARK3, MATN2, MAX, MBIP, MBP, MCL1, MCM7, MDM4, ME3, MECOM, MED15, MEF2C, MFSD11, MFSD12, MGRN1, MIDEAS, MIER1, MINDY1, MINDY2, MIPOL1, MKRN2, MKS1, MOBP, MOV10, MR1, MRPS33, MSI2, MST1R, MTHFD1L, MTMR14, MTNAP1, MTUS2, MXI1, MYO3B, MYO5A, MYOF, MYOM1, MYRIP, N4BP2L1, N4BP2L2, NAALADL2, NCALD, NCKAP5, NCOA3, NCOR2, NDRG1, NDRG4, NEB, NEBL, NEDD9, NEMP1, NEO1, NFATC3, NFIC, NHP2, NIF3L1, NIN, NME7, NMNAT3, NOL4, NOS1AP, NOTCH2, NPAS3, NPNT, NR1D2, NR3C1, NR5A2, NRCAM, NRP2, NRXN1, NSD1, NT5C1B-RDH14, NT5C3A, NTNG1, NTRK2, NTRK3, NUB1, NUDCD1, NXPE3, OAS1, OAS2, OPA1, OPALIN, ORC4, OSBPL5, OTOA, OTUD4, P2RY12, PACS2, PALLD, PARD3, PARN, PARP3, PARP8, PARP9, PBX1, PC, PCDHA2, PCGF5, PCK2, PCLO, PCSK2, PCSK5, PCSK6, PDCD4, PDE10A, PDE1C, PDE2A, PDE4D, PDE4DIP, PDE8A, PDS5A, PDZK1, PDZRN4, PEG10, PFDN5, PHACTR1, PHACTR2, PHACTR3, PHF12, PHF21A, PHLDA3, PHYHIPL, PID1, PIK3R3, PILRA, PITPNC1, PKD1L2, PKHD1, PKM, PKP1, PKP4, PLAAT3, PLAGL1, PLAU, PLB1, PLCB1, PLCG1, PLCH1, PLD5, PLEKHG5, PLS1, PLXNC1, PMF1-BGLAP, PMS1, PODXL, POGZ, POLR1B, POT1, POU6F2, PPARG, PPFIA2, PPM1E, PPP1R12A, PPP2R2C, PPP2R5C, PPP4R4, PRDM15, PRICKLE1, PRKAA1, PRKACB, PRKCB, PRKCQ, PRKD2, PRKG1, PRORP, PRR5L, PSEN2, PSMA3, PSMA5, PSMB2, PSMC5, PSME1, PSMF1, PSMG4, PTBP1, PTPN13, PTPN22, PTPRG, PTPRJ, PTPRK, PTPRN2, PTPRO, PTPRR, PTPRT, PXYLP1, QKI, RAB11A, RAB28, RAB3GAP1, RABGAP1L, RAD51B, RAD51C, RAI14, RALGAPA1, RAPGEF3, RARB, RASGRP3, RASSF3, RBBP8, RBCK1, RBFOX1, RBM47, RBMS3, RCAN1, RELL1, RELN, RERE, RFC1, RFX3, RFX4, RFX5, RGS3, RGS6, RIMS2, RNF19A, RNF19B, RNF213, RNF24, RNF4, RNLS, RORC, RPL13, RPS6KA5, RPS6KC1, RPTOR, RSPO4, RTEL1, RUNDC3B, RXFP1, RXFP2, RXRG, RYR3, SAA1, SAMD4A, SAR1A, SCARB2, SCG3, SCG5, SCIN, SCNM1, SDC1, SEL1L2, SEMA3E, SENP7, SERPINA1, SERPINI1, SET, SETDB1, SEZ6L, SH3GLB1, SH3KBP1, SHC1, SIKE1, SIL1, SIPA1, SKA2, SKAP1, SLC13A2, SLC25A13, SLC25A21, SLC25A22, SLC25A24, SLC26A7, SLC27A2, SLC28A3, SLC38A1, SLC38A4, SLC39A11, SLC66A2, SLC6A6, SLC8A1, SLCO2B1, SLCO3A1, SLCO5A1, SMARCA2, SMARCD3, SMG6, SMOC1, SMPDL3B, SMTNL2, SMURF1, SMYD3, SNAI3, SNCAIP, SNX6, SOCS4, SORBS1, SORBS2, SORD, SP110, SPAG1, SPAG16, SPAG9, SPATA13, SPATA7, SPATS2L, SPI1, SPTBN1, SQSTM1, SRI, SRPK2, SRSF2, SSBP1, ST6GAL1, STAT1, STAT3, STAU2, STIL, STON1-GTF2A1L, STON2, STRADA, STX16, SUCLG2, SULF2, SYBU, SYNE1, SYNE2, SYNJ2BP-COX16, SYNPO, SYNPO2, SYNPR, SYPL1, SYT1, SYT13, SYT6, TACC2, TAP2, TAPBP, TATDN1, TBC1D1, TBC1D14, TBC1D5, TCERG1, TCF4, TDP1, TDRKH, TEX14, TFAP2A, TGFB2, TGFBRAP1, THADA, THOC5, THOC7, TIPARP, TLCD1, TLE3, TLK2, TMED7-TICAM2, TMEM108, TMEM131L, TMEM219, TMEM231, TMEM44, TMEM51, TMOD1, TMOD2, TNIK, TNIP3, TNRC6B, TOM1L2, TOX2, TPD52, TPK1, TPO, TRAFD1, TRAPPC9, TRIB2, TRIM14, TRIM24, TRIM33, TRIM37, TRIQK, TRPM1, TRRAP, TSC22D1, TSGA10, TSHR, TSHZ2, TTC27, TTC39B, TTLL6, TUBD1, TUFT1, TWF1, TXLNG, TXNRD1, UACA, UBE2D3, UBE2E1, UBE2H, UBE2K, UBE2L6, UBR2, UMODL1, UNC45B, UNC80, UPF2, USF1, USH2A, USP17L17, USP8, VAPB, VAV2, VAV3, VCAN, VGLL4, VPS13B, VPS13C, VPS50, VPS72, WARS1, WDHD1, WDR20, WDR25, WDR44, WFS1, WNT5B, WWOX, XAF1, XIAP, XPC, XPNPEP1, XPR1, XRN1, YWHAE, ZDHHC13, ZDHHC20, ZFAND6, ZFHX3, ZKSCAN3, ZMYM2, ZMYND8, ZNF107, ZNF3, ZNF334, ZNF33A, ZNF365, ZNF565, ZNF718, ZPBP, ZSCAN26

Column: NIHMS62608-supplement-Supplementary_Table_1.xlsx-outfile_out_mergeddirect5Kandpr-Unnamed_29
Caption: start site (TSS). All regions falling within a gene-coding region were also automatically annotated (**Supplementary Table 1**)
Genes (121): ABHD16A, ACBD5, ANKS1B, APH1A, APOL3, ASNS, ATP5MF, BAGE, BANP, BCAP31, BCCIP, BIN1, BTN3A2, C19orf12, CALCOCO2, CASP7, CEACAM1, CENPN, CFLAR, CHFR, COPS6, CREM, CSDE1, CTCFL, DGLUCY, DMTF1, DNM2, EIF4ENIF1, ENSA, ENY2, ETV7, FAM111A, FAM180B, FBXL13, FBXO24, FMR1, GABPB1, GGPS1, GH1, GNAS, GUK1, H2AZ2, H2BC14, HNF4A, HTATIP2, ICAM2, IFIT1, IL15RA, IL17RC, IL18BP, INPPL1, KCNMA1, KIF13A, KLHDC9, KTN1, LINGO4, LIPT1, LMLN, LMNA, MAX, MDK, MED24, MEIG1, METTL23, MINDY1, MSH4, NDRG4, NFIC, NIF3L1, NR1H3, NUDT16, OIP5, ORC4, ORMDL1, P2RX2, PAOX, PARP9, PDE4DIP, PIDD1, PIP5K1A, PLCD3, PMF1-BGLAP, PNKD, PSMB8, PSME2, RAB34, RAD51C, SCAMP3, SCNM1, SERPINA1, SHC1, SMG7, SP110, SSBP1, STX10, STX16, SYNCRIP, TAF10, TECPR2, TIPE2, TMEM130, TMEM230, TMEM51, TNFRSF25, TREX1, TSEN2, TUBD1, TXNRD1, U2AF1L4, UBE2D3, UNC45B, USF1, USP17L12, USP17L27, VIPR1, VPS13C, WARS1, XAF1, YWHAZ, ZBTB22, ZSCAN26

Column: NIHMS62608-supplement-Supplementary_Table_1.xlsx-outfile_out_mergeddirect5Kandpr-Unnamed_34
Caption: start site (TSS). All regions falling within a gene-coding region were also automatically annotated (**Supplementary Table 1**)
Genes (71): ACBD4, ACBD5, ANKS1B, APH1A, APOL3, ARMC10, ASNS, ATRIP, BIN1, C19orf12, CASP7, CEACAM1, CENPN, CFLAR, CKS1B, CREM, CSDE1, CSHL1, CTCFL, DNM2, EIF4ENIF1, EMC9, ENSA, ENY2, ETV7, FMC1-LUC7L2, FMR1, GJC2, IL17RC, IL18BP, KCNMA1, KTN1, LARP7, LIPT1, LY6G6F, MAX, MDK, METTL23, NIF3L1, NR1H3, NUSAP1, ORC4, P2RX2, PARP9, PCNA, PDE4DIP, PIDD1, PIP5K1A, PMF1, PNKD, PRUNE1, RPL23A, SCNM1, SERPINA1, SHC1, SP110, SSBP1, STX16, SYNCRIP, THRA, TMEM130, TMOD4, TNFRSF25, TUBD1, TXNRD1, UBE2D3, USP17L25, USP17L28, WDR25, YWHAZ, ZBTB22

Column: NIHMS62608-supplement-Supplementary_Table_1.xlsx-outfile_out_mergeddirect5Kandpr-Unnamed_39
Caption: start site (TSS). All regions falling within a gene-coding region were also automatically annotated (**Supplementary Table 1**)
Genes (44): ACBD5, ANKS1B, APH1A, ARMC10, ATRIP, BIN1, C19orf12, CDS2, CKS1B, CREM, CTCFL, DAXX, DTX3L, ENSA, ETV7, FMR1, GH1, HOXB5, IL17RC, IL18BP, KCNMA1, KTN1, LIPT1, MAX, MBD5, MDK, METTL23, NR1H3, P2RX2, PIP5K1A, PMF1, PSMB9, RAB34, SCNM1, SERPINA1, SFI1, SSBP1, STX16, SYNCRIP, THRA, TUBD1, UBE2D3, USP17L26, USP17L5

Column: NIHMS62608-supplement-Supplementary_Table_1.xlsx-outfile_out_mergeddirect5Kandpr-Unnamed_44
Caption: start site (TSS). All regions falling within a gene-coding region were also automatically annotated (**Supplementary Table 1**)
Genes (24): APH1A, ARMC10, BIN1, CKS1B, CREM, CTCFL, DAXX, ENSA, ETV7, GH1, KCNMA1, LIPT1, MAX, MDK, METTL23, RAB34, SERPINA1, SFI1, STX16, TAP1, THRA, TMOD4, USP17L11, USP17L27

Column: NIHMS62608-supplement-Supplementary_Table_1.xlsx-outfile_out_mergeddirect5Kandpr-Unnamed_49
Caption: start site (TSS). All regions falling within a gene-coding region were also automatically annotated (**Supplementary Table 1**)
Genes (15): BIN1, CHRM4, CREM, CTCFL, DAXX, FLAD1, GH1, KCNMA1, METTL23, RAB34, SERPINA1, STX16, TAP1, USP17L15, USP17L22

Column: NIHMS62608-supplement-Supplementary_Table_1.xlsx-outfile_out_mergeddirect5Kandpr-Unnamed_54
Caption: start site (TSS). All regions falling within a gene-coding region were also automatically annotated (**Supplementary Table 1**)
Genes (10): BIN1, CREM, CTCFL, FLAD1, MAX, RAB34, SERPINA1, SRSF2, USP17L13, USP17L30

Column: NIHMS62608-supplement-Supplementary_Table_1.xlsx-outfile_out_mergeddirect5Kandpr-Unnamed_59
Caption: start site (TSS). All regions falling within a gene-coding region were also automatically annotated (**Supplementary Table 1**)
Genes (8): CREM, CTCFL, FLAD1, MFSD11, RAB34, SERPINA1, USP17L20, USP17L25

Column: NIHMS62608-supplement-Supplementary_Table_1.xlsx-outfile_out_mergeddirect5Kandpr-Unnamed_64
Caption: start site (TSS). All regions falling within a gene-coding region were also automatically annotated (**Supplementary Table 1**)
Genes (6): CTCFL, FLAD1, RAB34, SRSF2, USP17L12, USP17L29

Column: NIHMS62608-supplement-Supplementary_Table_1.xlsx-outfile_out_mergeddirect5Kandpr-Unnamed_84
Caption: start site (TSS). All regions falling within a gene-coding region were also automatically annotated (**Supplementary Table 1**)
Genes (5): CTCFL, MFSD11, TLCD1, USP17L12, USP17L29

Column: NIHMS62608-supplement-Supplementary_Table_2.xlsx-Sheet1-Gene_symbol
Caption: annotated gene list that were present in the validated expression gene list from GSE26817 (**Supplementary Table 2**)
Genes (284): ABHD16A, ACBD7, ACOT7, ACP2, ACSL5, ACY3, ADAMTS6, ADAR, AGRN, ANXA2R, APOBEC3F, APOL1, APOL2, APOL3, APOL6, ARB2A, ARFGEF2, ARHGAP12, ARK2N, ARRB1, ASNS, ATF3, B2M, B4GALT5, BAZ1A, BCO1, BIRC3, BLVRA, BTN3A1, BTN3A2, BTN3A3, C2, C2CD2, C5orf15, CALCOCO2, CALM3, CASP7, CASP8, CCDC68, CD40, CD47, CDC42SE2, CDH17, CEACAM1, CEBPD, CFAP91, CFB, CLIC5, CMPK2, CMSS1, COL1A2, CSF1, CTRL, CTSO, CXorf38, CYP3A7, DDAH1, DDX60, DDX60L, DENND2C, DENND2D, DGLUCY, DHX58, DNPEP, DPYSL2, DRAM1, DUSP10, EFR3A, EIF2AK2, EIF4E3, ELF3, ELK4, ENPEP, ERAP1, ERAP2, FAM111A, FBXL5, FLT3LG, FMO5, FRMD3, FTCD, GAS2, GBP1, GBP2, GBP4, GCH1, GHR, GIMAP2, GJD3, GLDN, GNB4, GRAMD1C, GRINA, GRIP2, GSDMD, GUK1, H2BC12, HELZ2, HERC6, HEXD, HFE, ICAM2, IFI30, IFI35, IFI44, IFI6, IFIH1, IFIT1, IFIT2, IFIT3, IFIT5, IFITM1, IFITM3, IGFBP3, IL12RB1, IL15, IL15RA, IL18BP, IL7, IRF1, IRF2, ISG15, ISG20, ITGA2, JAK2, LGALS3BP, LIMCH1, LIPT1, LRCH1, LRRC1, LY6E, LYN, LYSMD2, MAL2, MAPKAP1, MATN2, MDGA2, MDK, MFSD12, MGAM, MGRN1, MIDEAS, MINDY1, MOB3C, MOV10, MT2A, MTSS1, MX1, MYOF, N4BP2L1, NAPEPLD, NAV3, NBN, NCF2, NCOA3, NFKBIA, NIPSNAP3A, NMI, NOD1, NUAK2, NUB1, NUCKS1, OAF, OAS1, OAS2, OAS3, OLFML3, PARP10, PARP12, PARP14, PARP3, PARP8, PARP9, PATL2, PC, PDIA6, PDZD8, PIK3AP1, PITPNC1, PLA1A, PLAAT3, PLAAT4, PLAUR, PLEKHA4, PLPP1, PLPP3, PLSCR1, PODXL, POGLUT3, PPA1, PRKD2, PRRG4, PSEN2, PSMA3, PSMA5, PSMB8, PSMB9, PSME1, PSME2, PSMG4, RAB24, RALGPS2, RARB, RASGRP3, RBM43, RCN1, RFX5, RIGI, RIOK3, RIPK2, RNF114, RNF149, RNF19A, RNF213, RNF31, RSAD2, RTP4, S100A11, SAA1, SAMD9, SAMD9L, SCARB2, SERPINA1, SHFL, SLC15A3, SLC25A22, SLC25A28, SLC25A32, SLC37A1, SLC7A5, SLIT2, SMPDL3B, SMYD3, SOCS1, SORBS2, SP110, SP140, STARD13, STAT1, STAT3, STAT5A, SULF2, TAB3, TAPBPL, TAPT1, TASOR2, TBX2, TDRD7, TENT5C, THOC5, TLR3, TMEM140, TNFRSF14, TNFSF10, TOGARAM2, TRAFD1, TRANK1, TRIM14, TRIM21, TRIM25, TRIM26, TRIM44, TRIM56, TSC22D1, TTLL6, UBE2L6, UBR2, UNC13B, USF1, USP18, VAMP5, VPS13C, WARS1, WSB2, WWC1, XAF1, XRN1, ZC3HAV1, ZFYVE26, ZHX2, ZMYND8, ZNF296, ZNF395, ZNFX1

Column: NIHMS62608-supplement-Supplementary_Table_4.xlsx-Sheet1-Gene_symbol
Caption: total of 192 out of the 215 were up-regulated in IFN-gamma treated fibroblasts (89.3%) (**Supplementary Table 4**)
Genes (168): AFF4, ANKRD12, APOL6, ARF6, ARK2N, ARPP19, ARRB1, ASNS, ATF3, ATP2B4, ATXN7, AUTS2, BAK1, BCAP29, BMAL1, C1orf56, C21orf91, CD58, CEBPD, CEP15, CFLAR, CLASRP, COBLL1, CSF1, DDR1, DDX3X, DERL1, DICER1, DMD, DNAJA1, DOCK4, DOK5, DUSP1, DUSP5, EIF2AK2, EPRS1, ERAP1, ERG, ERLIN1, FBLN1, FKBP11, FMR1, FN1, FOSL2, GABPB1, GBP1, GCH1, GK, GLYR1, GNA13, GNAI3, GNB5, GRAMD1C, HERC6, HNRNPD, IFI30, IFI35, IFI44, IFI6, IFIT1, IFIT2, IFIT3, IFIT5, IFITM1, IFT81, IL15, IL15RA, INPP1, IRF1, IRF2, ISG20, JAK2, JMJD6, KCNMA1, KIFC1, KLF10, LIF, LRCH4, LUC7L2, LYN, MBP, MCL1, MED13L, MTMR1, MX1, MX2, MXI1, N4BP2L2, NAV3, NBN, NCOA3, NMI, NPC1, NRAS, OAS1, OAS2, PARP12, PARP8, PDE4DIP, PDS5A, PHACTR2, PIP4K2A, PLAAT4, PLAGL1, PLSCR1, PODXL, PPA1, PPP1R2, PRKG1, PSMB8, PSMB9, RAB35, RIGI, RIPK1, RIPK2, RNF114, RNF115, RNF19B, RPS6KB1, S100A2, SASH1, SBNO2, SCAMP1, SECTM1, SH3GLB1, SHFL, SLC15A3, SLC17A5, SLC25A28, SOCS1, SORBS1, SORBS2, SOS1, SP110, SPTLC2, ST6GAL1, STAT1, STAT3, SYNE2, SYT1, TDRD7, TMEM140, TMEM185B, TMEM87A, TOP1, TRAFD1, TRAK2, TRIB1, TRIB2, TRIM14, TRIM21, TRIM25, TRIM26, TRIM44, UBE2L6, USP10, USP18, USP34, VAMP5, VWA8, WARS1, XAF1, XPNPEP1, ZC3HAV1, ZDHHC14, ZFHX3, ZFP36L2, ZMYM2
